Gene lists read by software from the paper's tables and supplementary files (Rummagene). Names were converted to human gene symbols, whatever the organism studied; row order is not kept.

Genes (566): AAK1, ABHD10, ABI2, ABLIM2, ABR, ACAD9, ACAN, ACAT1, ACAT2, ACO2, ACTN1, ACTN2, ACTN4, ACTR3B, ADD2, AFG3L2, AGK, AHNAK, AIFM1, AK1, AK3, AKAP5, AKR1B1, ALAD, ALDH3A2, ALDH5A1, ALDOA, ANKRD29, ANKS1B, ANXA1, ANXA4, ANXA5, AP2A1, AP2A2, AP2B1, AP2M1, AP3B2, AP3D1, AP3M2, APOO, ARL15, ARPC5, ARPC5L, ASPA, ATCAY, ATG3, ATIC, ATL1, ATL3, ATP12A, ATP1A1, ATP1A2, ATP1B1, ATP1B2, ATP2B1, ATP2B2, ATP5F1A, ATP5F1B, ATP5F1D, ATP5MG, ATP5PB, ATP5PD, ATP5PF, ATP5PO, ATP6V0A1, ATP6V0D1, ATP6V1A, ATP6V1B2, ATP6V1C1, ATP6V1D, AUH, AVL9, BAG3, BAIAP2, BBOX1, BDH1, BGN, BKGD, BRSK1, BSN, C1QBP, C1orf198, C2CD4C, C4A, CA2, CAB39, CADM1, CADM2, CADM3, CADPS, CALB1, CAP1, CAP2, CAPG, CAPN1, CAPN2, CASKIN1, CBR1, CBR3, CD200, CD44, CD47, CD82, CD9, CD99, CDC42, CDC42BPB, CDKN1B, CEND1, CHCHD6, CISD1, CLIC4, CLTA, CLTC, CLTCL1, CMPK1, CNDP2, CNKSR3, CNP, CNPY2, CNTN2, CNTNAP1, COPB2, COQ3, CORO1A, CORO2B, COTL1, COX4I1, COX5A, COX5B, COX6B1, COX7A2, COXFA4, CRMP1, CRYL1, CS, CSPG5, CSRP1, CSTB, CTNNB1, CUTA, CYC1, DBI, DBT, DCLK1, DDAH2, DDRGK1, DDX1, DGLUCY, DHX15, DHX9, DIRAS1, DKK3, DLAT, DLD, DLG3, DLG4, DLST, DMXL2, DNAJC6, DNM1L, DPP6, DPYSL3, DYNLT3, EEF1A1, EEF1D, EFR3B, EIF4A1, EIF4A2, EIF4A3, EIF5B, ENO1, ENO2, ENPP6, EPB41L2, EPHA4, ERC2, ERLIN2, ERMN, ESD, FABP5, FABP7, FAM162A, FAM171B, FARSA, FARSB, FASN, FBXL16, FBXO2, FHL1, FMNL2, G6PD, GABRA1, GABRB3, GABRG2, GAD1, GAP43, GAPDH, GCDH, GCLC, GDA, GDAP1, GDAP1L1, GFAP, GIPC1, GK, GLIPR2, GLO1, GLS, GMPR, GNA13, GNAI1, GNAL, GNAQ, GNAZ, GNB5, GPD1, GPM6B, GPR158, GPRC5B, GRIA2, GRIA3, GRIN2B, GRM3, GSK3B, GSN, GSTP1, H1-0, H1-4, H2AZ2, H2BC14, H2BC21, H4C1, HADH, HAGH, HAPLN2, HCN1, HDGF, HDHD2, HEBP1, HEPACAM, HIP1, HK1, HNRNPA2B1, HNRNPF, HNRNPK, HNRNPM, HNRNPR, HOMER1, HP1BP3, HPCA, HPCAL1, HRAS, HSD17B4, HSPA2, HSPB1, HSPB6, HSPD1, HSPE1-MOB4, HYOU1, IARS2, IDH2, IDH3A, IDH3B, IDH3G, ILF3, IMMT, IMPA1, INA, IPO5, IQGAP1, ISOC1, ITPKA, JAM3, KIAA1549L, KIF5C, KLC2, KRAS, LANCL1, LANCL2, LCMT1, LCP1, LDHB, LETM1, LGI3, LHPP, LINGO1, LLGL1, LMNA, LMNB2, LRPPRC, LTA4H, MACROD1, MAG, MAL2, MAP2K6, MAP4, MAPK1, MAPK3, MAPRE1, MAPRE3, MAPT, MBP, MCU, MDH2, MECP2, MFN2, MGLL, MGST3, MIF, MSN, MT-CO2, MT-ND2, MTCH2, MTHFD1, MTX1, MTX2, MVD, MYO1D, MYO5A, NAGK, NAPG, NDRG1, NDUFA10, NDUFA11, NDUFA12, NDUFA13, NDUFA2, NDUFA5, NDUFA6, NDUFA7, NDUFA8, NDUFA9, NDUFB11, NDUFB3, NDUFB5, NDUFB7, NDUFB9, NDUFC2, NDUFS1, NDUFS2, NDUFS3, NDUFS4, NDUFS5, NDUFS6, NDUFS7, NDUFS8, NDUFV1, NDUFV2, NECTIN1, NEFH, NEFL, NEFM, NFS1, NINJ2, NIPSNAP1, NIPSNAP2, NNT, NPEPPS, NPTN, NRAS, NRN1, NSFL1C, NT5C, NT5DC3, NTRK3, NUDC, NUMBL, OAT, OGDH, OGDHL, OGT, OMG, OPA1, OPALIN, OPCML, OTUB1, OXCT1, OXR1, P4HB, PACSIN1, PADI2, PAFAH1B3, PAICS, PAK1, PAK3, PALM, PBXIP1, PCBD1, PCDH1, PCYOX1L, PDE2A, PDHA1, PDHX, PDK3, PEA15, PGAM2, PGAM5, PGD, PGLS, PGM1, PGM3, PHB1, PHGDH, PHPT1, PI4KA, PIP4K2A, PIP5K1C, PKM, PLCB1, PLCD1, PLCD3, PLEC, PLIN3, PLXNA1, PLXNA4, PMP2, PMPCB, PNPO, PPFIA2, PPIA, PPP1CA, PPP1CB, PPP2R1A, PPP2R5D, PRDX1, PRDX3, PRDX6, PRKAA1, PRKAB2, PRKAR1A, PRKCE, PRKCG, PRMT8, PSAT1, PSD3, PSMA3, PTGDS, PTGR2, PUDP, PURA, QDPR, RAB14, RAB35, RAB3A, RAB3GAP2, RAB5B, RANGAP1, RAP1A, RBX1, RDX, RELCH, RHOG, RNH1, ROGDI, RPH3A, RPS25, RPS6KA2, RTCB, RTN4, RTRAF, S100B, SAMM50, SARS2, SCAI, SCD5, SCG2, SCO1, SDHA, SDHB, SEPTIN11, SEPTIN3, SEPTIN5, SEPTIN6, SEPTIN7, SF3B3, SFPQ, SFXN1, SGIP1, SGTB, SH3GL1, SH3GLB2, SHMT2, SIRPA, SIRT2, SLC12A5, SLC17A7, SLC1A2, SLC25A11, SLC25A22, SLC25A3, SLC25A4, SLC25A46, SLC25A5, SLC25A6, SLC2A3, SLC30A3, SLC44A1, SLC8A2, SNAP25, SNCA, SORD, SPP1, SPTBN2, SRI, SRSF7, STIP1, STK32C, STMN3, STOML2, STX1A, STX1B, STXBP1, STXBP5L, SUCLA2, SUCLG1, SV2A, SV2B, SYNGR3, SYNPO, SYP, SYT1, SYT12, SYT7, TAGLN3, TALDO1, TBC1D24, TBCA, TBCB, TESC, TJP1, TJP2, TKT, TLN1, TLN2, TMEM65, TMX3, TOMM70, TPBG, TPP1, TPPP3, TRAP1, TRIM2, TSPAN7, TUFM, TXNL1, UBA1, UBE3C, UGP2, UQCR10, UQCRB, UQCRC1, UQCRC2, UQCRFS1, UQCRH, UQCRQ, USP7, VAMP2, VAT1, VDAC1, VDAC2, VDAC3, VGF, WARS1, WASHC5, WDR7
Column: 41467_2019_9613_MOESM5_ESM.xlsx-Sheet1-Supplementary_Data_3_Subset_1_Of_the_579_cognitive_trajectory-associated_proteins_there_were_569_unique_proteins_i_e_10_with_isoforms
Caption: there was evidence for protein–protein interaction (PPI) using experimentally validated data available on BioGRID v**3**  Supplementary Data 3

Genes (377): AAK1, ABI2, ACAD9, ACAT1, ACAT2, ACO2, ACTN1, ACTN2, ACTN4, ACTR3B, AFG3L2, AGK, AHNAK, AIFM1, AK1, AKAP5, AKR1B1, ALAD, ALDH3A2, ALDH5A1, ALDOA, ANKRD29, ANXA1, ANXA5, AP2A1, AP2A2, AP2B1, AP2M1, AP3D1, AP3M2, ARL15, ARPC5, ARPC5L, ATCAY, ATG3, ATIC, ATL3, ATP1A1, ATP1A2, ATP1B1, ATP1B2, ATP2B1, ATP2B2, ATP5F1A, ATP5F1B, ATP5F1D, ATP5MG, ATP5PB, ATP5PD, ATP5PF, ATP5PO, ATP6V0D1, ATP6V1A, ATP6V1B2, ATP6V1C1, ATP6V1D, BAG3, BAIAP2, BDH1, BKGD, BRSK1, BSN, C1QBP, CA2, CAB39, CALB1, CAP1, CAP2, CAPG, CAPN1, CAPN2, CASKIN1, CBR3, CD44, CD47, CD82, CD99, CDC42, CHCHD6, CISD1, CLIC4, CLTA, CLTC, CLTCL1, CNDP2, CNPY2, COQ3, COTL1, COX4I1, COX5A, COX5B, COX6B1, COXFA4, CRMP1, CRYL1, CS, CSRP1, CSTB, CTNNB1, CUTA, CYC1, DDAH2, DDX1, DGLUCY, DHX15, DHX9, DKK3, DLAT, DLD, DLG3, DLG4, DLST, DNM1L, DYNLT3, EEF1A1, EEF1D, EIF4A1, EIF4A2, EIF4A3, EIF5B, ENO1, ENO2, ENPP6, ERC2, ERLIN2, FABP5, FABP7, FAM162A, FAM171B, FARSA, FARSB, FASN, FBXL16, FBXO2, G6PD, GABRA1, GABRB3, GAP43, GAPDH, GDA, GFAP, GIPC1, GK, GLO1, GNA13, GNAI1, GNAZ, GNB5, GPD1, GPRC5B, GRIA2, GRIA3, GRIN2B, GSK3B, GSN, H1-4, H4C1, HADH, HDGF, HDHD2, HEBP1, HIP1, HK1, HNRNPA2B1, HNRNPF, HNRNPK, HNRNPM, HNRNPR, HOMER1, HP1BP3, HSD17B4, HSPA2, HSPB1, HSPB6, HSPD1, HYOU1, IARS2, IDH2, IDH3A, IDH3B, IDH3G, ILF3, IMMT, IMPA1, IPO5, IQGAP1, KLC2, KRAS, LCP1, LDHB, LETM1, LMNA, LMNB2, LRPPRC, MACROD1, MAP2K6, MAP4, MAPK1, MAPK3, MAPRE1, MAPT, MBP, MCU, MDH2, MECP2, MGLL, MGST3, MSN, MTCH2, MTHFD1, MTX1, MTX2, MVD, NAGK, NDRG1, NDUFA10, NDUFA11, NDUFA12, NDUFA13, NDUFA2, NDUFA5, NDUFA7, NDUFA8, NDUFA9, NDUFB11, NDUFB5, NDUFB7, NDUFB9, NDUFS1, NDUFS2, NDUFS3, NDUFS4, NDUFS5, NDUFS6, NDUFS7, NDUFS8, NDUFV1, NDUFV2, NEFH, NEFM, NFS1, NIPSNAP1, NIPSNAP2, NPEPPS, NRAS, NSFL1C, NTRK3, NUDC, NUMBL, OAT, OGDH, OGT, OPCML, OTUB1, OXCT1, P4HB, PAFAH1B3, PAICS, PAK1, PCDH1, PDHA1, PDK3, PEA15, PGAM5, PGD, PGLS, PGM1, PGM3, PHB1, PHGDH, PI4KA, PIP4K2A, PIP5K1C, PKM, PLCB1, PLEC, PLIN3, PMP2, PNPO, PPFIA2, PPIA, PPP1CA, PPP1CB, PPP2R1A, PPP2R5D, PRDX1, PRDX3, PRDX6, PRKAA1, PRKAR1A, PRKCE, PRKCG, PRMT8, PSAT1, PSMA3, PUDP, RAB14, RAB35, RAB3A, RAB5B, RANGAP1, RAP1A, RBX1, RDX, ROGDI, RPH3A, RPS6KA2, RTCB, RTN4, RTRAF, S100B, SAMM50, SDHA, SDHB, SEPTIN11, SEPTIN3, SEPTIN5, SEPTIN6, SEPTIN7, SF3B3, SFPQ, SFXN1, SGTB, SH3GL1, SH3GLB2, SHMT2, SIRT2, SLC25A11, SLC25A3, SLC25A4, SLC25A46, SLC25A5, SLC25A6, SNAP25, SNCA, SORD, SPP1, SRI, STIP1, STOML2, STX1A, STX1B, STXBP1, STXBP5L, SUCLA2, SUCLG1, SYNPO, SYP, SYT1, SYT12, TAGLN3, TALDO1, TBCB, TJP1, TJP2, TKT, TLN1, TPBG, TPP1, TRAP1, TRIM2, TUFM, TXNL1, UBA1, UGP2, UQCRB, UQCRC1, UQCRC2, UQCRFS1, UQCRH, UQCRQ, USP7, VAMP2, VDAC1, VDAC2, VDAC3, WDR7
Column: 41467_2019_9613_MOESM5_ESM.xlsx-Sheet2-Supplementary_Data_3_Subset_2_Pairs_of_protein-protein_interaction_based_on_BioGRID_for_the_579_cognitive_trajectory-associated_proteins
Caption: there was evidence for protein–protein interaction (PPI) using experimentally validated data available on BioGRID v**3**  Supplementary Data 3

Genes (426): AAK1, ABHD10, ABI2, ACAD9, ACAT1, ACAT2, ACO2, ACTN1, ACTN2, ACTN4, ACTR3B, ADD2, AFG3L2, AGK, AHNAK, AIFM1, AK3, AKAP5, AKR1B1, ALDH3A2, ALDH5A1, ALDOA, ANXA1, ANXA4, ANXA5, AP2A1, AP2A2, AP2B1, AP2M1, AP3B2, AP3D1, APOO, ARPC5, ARPC5L, ATG3, ATIC, ATL3, ATP12A, ATP1A1, ATP1A2, ATP1B1, ATP2B1, ATP5F1A, ATP5F1B, ATP5F1D, ATP5MG, ATP5PB, ATP5PD, ATP5PF, ATP5PO, ATP6V0A1, ATP6V0D1, ATP6V1A, ATP6V1B2, ATP6V1C1, ATP6V1D, AUH, AVL9, BRSK1, BSN, C1QBP, C4A, CAB39, CAP1, CAPN1, CAPN2, CASKIN1, CBR1, CBR3, CD44, CD47, CD9, CDC42, CDC42BPB, CDKN1B, CHCHD6, CISD1, CLIC4, CLTA, CLTC, CLTCL1, CNDP2, CNP, CNTNAP1, COPB2, COQ3, CORO1A, COTL1, COX4I1, COX5A, COX5B, COX6B1, COX7A2, COXFA4, CRMP1, CS, CSRP1, CSTB, CTNNB1, CYC1, DBI, DBT, DDAH2, DDRGK1, DDX1, DGLUCY, DHX15, DHX9, DLAT, DLD, DLG3, DLG4, DLST, DMXL2, DNAJC6, DNM1L, DPYSL3, EEF1A1, EEF1D, EIF4A1, EIF4A2, EIF4A3, EIF5B, ENO1, ENO2, EPB41L2, EPHA4, ERC2, ERLIN2, ESD, FABP5, FABP7, FAM162A, FARSA, FARSB, FASN, FBXO2, FHL1, FMNL2, G6PD, GAD1, GAPDH, GDA, GDAP1, GFAP, GIPC1, GK, GLO1, GLS, GNA13, GNAQ, GPD1, GRIA2, GRIA3, GRIN2B, GSK3B, GSN, GSTP1, H1-0, H1-4, H2AZ2, H2BC21, H4C1, HADH, HAGH, HDGF, HK1, HNRNPA2B1, HNRNPF, HNRNPK, HNRNPM, HNRNPR, HP1BP3, HPCAL1, HRAS, HSD17B4, HSPA2, HSPB1, HSPB6, HSPD1, HYOU1, IARS2, IDH2, IDH3A, IDH3B, IDH3G, ILF3, IMMT, IMPA1, INA, IPO5, IQGAP1, ISOC1, JAM3, KIF5C, KLC2, KRAS, LCP1, LDHB, LETM1, LHPP, LMNA, LMNB2, LRPPRC, LTA4H, MACROD1, MAL2, MAP4, MAPK1, MAPK3, MAPRE1, MAPRE3, MAPT, MBP, MCU, MDH2, MECP2, MFN2, MGLL, MGST3, MIF, MSN, MTCH2, MTHFD1, MTX1, MTX2, MVD, MYO1D, MYO5A, NAGK, NDRG1, NDUFA10, NDUFA11, NDUFA12, NDUFA13, NDUFA2, NDUFA5, NDUFA6, NDUFA7, NDUFA8, NDUFA9, NDUFB11, NDUFB3, NDUFB5, NDUFB7, NDUFB9, NDUFC2, NDUFS1, NDUFS2, NDUFS3, NDUFS4, NDUFS5, NDUFS6, NDUFS7, NDUFS8, NDUFV1, NDUFV2, NEFH, NEFL, NEFM, NFS1, NINJ2, NIPSNAP1, NIPSNAP2, NNT, NPEPPS, NPTN, NSFL1C, NT5DC3, NUDC, NUMBL, OAT, OGDH, OGDHL, OGT, OPA1, OPCML, OTUB1, OXCT1, OXR1, P4HB, PACSIN1, PAFAH1B3, PAICS, PAK1, PAK3, PALM, PDHA1, PDHX, PDK3, PGAM2, PGAM5, PGD, PGM1, PGM3, PHB1, PHGDH, PHPT1, PI4KA, PIP4K2A, PIP5K1C, PKM, PLCD1, PLCD3, PLEC, PLIN3, PMP2, PMPCB, PPFIA2, PPIA, PPP1CA, PPP1CB, PPP2R1A, PPP2R5D, PRDX1, PRDX3, PRDX6, PRKAA1, PRKAB2, PRKAR1A, PRKCE, PRKCG, PSAT1, PSMA3, PTGDS, PTGR2, PUDP, PURA, QDPR, RAB14, RAB35, RAB3A, RAB3GAP2, RAB5B, RANGAP1, RAP1A, RBX1, RDX, RNH1, RPH3A, RPS25, RTCB, RTN4, RTRAF, S100B, SAMM50, SARS2, SCD5, SCO1, SDHA, SDHB, SEPTIN11, SEPTIN3, SEPTIN5, SEPTIN6, SEPTIN7, SF3B3, SFPQ, SFXN1, SH3GL1, SHMT2, SIRPA, SIRT2, SLC1A2, SLC25A11, SLC25A22, SLC25A3, SLC25A4, SLC25A5, SLC25A6, SLC30A3, SNAP25, SNCA, SORD, SPTBN2, SRI, SRSF7, STIP1, STMN3, STOML2, STX1A, STX1B, STXBP1, SUCLA2, SUCLG1, SV2A, SV2B, SYNPO, SYP, SYT1, SYT12, TALDO1, TBC1D24, TBCB, TESC, TJP1, TJP2, TKT, TLN1, TLN2, TMEM65, TOMM70, TPBG, TRAP1, TSPAN7, TUFM, TXNL1, UBA1, UGP2, UQCR10, UQCRB, UQCRC1, UQCRC2, UQCRFS1, UQCRH, UQCRQ, USP7, VAMP2, VAT1, VDAC1, VDAC2, VDAC3, VGF, WARS1, WASHC5, WDR7
Column: 41467_2019_9613_MOESM5_ESM.xlsx-Sheet2-Unnamed_1
Caption: there was evidence for protein–protein interaction (PPI) using experimentally validated data available on BioGRID v**3**  Supplementary Data 3

Paper: PMC6453881
